Paper: PMC11990924
Gene lists read by software from the paper's tables and supplementary files (Rummagene). Names were converted to human gene symbols, whatever the organism studied; row order is not kept.

Column: molecules-30-01642.nxml-Table_1-Compounds
Genes (8): ACE, CXCL8, DPP4, MMP2, PPARG, PTGS2, PTPRC, VCAM1
